Paper: PMC13673696
Gene lists read by software from the paper's tables and supplementary files (Rummagene). Names were converted to human gene symbols, whatever the organism studied; row order is not kept.

Column: v1.xml-Table_2-Gene
Genes (10): FGFR3, PDGFRA, FGFR2, MERTK, EPHA2, PDGFRB, ANGPT2, FGF10, EFNA5, ANGPT1
